Paper: PMC4673219
Gene lists read by software from the paper's tables and supplementary files (Rummagene). Names were converted to human gene symbols, whatever the organism studied; row order is not kept.

Column: oncotarget-06-23026.nxml--Marker; oncotarget-06-23026.nxml--Biomarker
Caption: Univariate analysis showed that BRAF, Dicer, KAI1, P**2**  Expression of seven biomarkers in primary versus metastatic melanomas−BRAFDicerFbw7KAI1MMP2P27Tip60
Genes (5): BRAF, CD82, DICER1, IFI27, MMP2
